Paper: PMC7335092
Source: Rummagene, which extracts columns of genes from supplementary tables. Genes are given as human symbols even where the study used another organism, and not in the table's order.

Column: 41598_2020_66496_MOESM1_ESM.docx-7-Table_S8_Spearman_correlations_r_between_oxidative_stress-_and_schizophrenia-_related_genes_and_EMEs
Caption: serum sample (0.05 mL) was transferred to a quartz tube, mixed with 4.85 mL **1**  Supplementary information
Genes (73): ABCC2, AIF1, AKT1, APEX1, APOE, APP, ATP13A2, BAD, BAK1, CCNA2, COL1A1, CST3, CYBA, CYBB, CYCS, DUOX1, DUSP1, EDN1, EEF2, ERCC1, FOS, FOSL1, GPR37L1, GPX1, GPX3, GPX4, HGF, HNRNPD, HNRNPM, HP, HSPA1A, HSPA1B, HSPB1, HSPD1, HYAL2, IL6, JUN, KLF2, KLF4, LANCL1, MAP1LC3A, MCL1, MSRB3, MT-CO1, MT-ND1, MT-ND3, MT-ND5, MT-ND6, MYEF2, NDUFB4, NET1, NFE2L2, PDGFRB, PDK2, PINK1, PKD2, PNKP, PPIF, PRDX2, PRDX5, PRODH, PSAP, PTGS1, PTGS2, PTPRN, RBPMS, RHOB, RPS3, SIRT1, SNCA, SOD1, TPO, TREX1
